Paper: PMC10351979
Gene lists read by software from the paper's tables and supplementary files (Rummagene). Names were converted to human gene symbols, whatever the organism studied; row order is not kept.

Column: fendo-14-1124334.pdf-3-E3
Genes (10): CBLB, HECTD3, SPOP, TRAF1, TRIM13, TRIM28, TRIM32, TRIM38, TRIM8, WWP2

Column: fendo-14-1124334.pdf-3-Substrate_
Genes (5): IRF7, TICAM1, TLR4, TRAF3, TRAF6

Column: fendo-14-1124334.pdf-6-E3
Genes (8): ARIH2, CBLB, FBXL2, MARCHF7, RNF125, TRIM28, TRIM31, TRIM65

Column: fendo-14-1124334.pdf-10-E3
Genes (7): CBLB, ITCH, MDM2, NEDD4, RNF128, RNF41, TRAF6

Column: fendo-14-1124334.pdf-11-E3
Genes (5): CBLB, ITCH, PDLIM2, RNF128, TRIM21
